Paper: PMC5685180
Gene lists read by software from the paper's tables and supplementary files (Rummagene). Names were converted to human gene symbols, whatever the organism studied; row order is not kept.

Column: v1.xml-Table_2-Gene
Genes (24): CHAC1, RPL8, ACSL4, DPP4, ATP5MC3, CBS, MT1G, SAT1, FDFT1, CS, SLC7A11, HMGCR, GPX4, NFE2L2, GSS, CARS1, NCOA4, PTGS2, CISD1, GLS2, TP53, LPCAT3, TFRC, FANCD2
